Gene lists read by software from the paper's tables and supplementary files (Rummagene). Names were converted to human gene symbols, whatever the organism studied; row order is not kept.

Genes (6): METTL3, ALKBH5, METTL14, WTAP, TNFSF10, FTO
Column: 10565_2025_10076_MOESM3_ESM.docx-0-Gene

Paper: PMC12532763
